Gene lists read by software from the paper's tables and supplementary files (Rummagene). Names were converted to human gene symbols, whatever the organism studied; row order is not kept.

Genes (17): DUOXA2, RAB27A, ADGRB1, ZNF205, ADCY10, PARK7, SOD2, CYBA, FOXO3, TLR4, CD36, CLCN3, TLR6, GRIN1, SLC5A3, PLCG2, DUOXA1
Column: 41598_2025_97667_MOESM10_ESM.xlsx-GOBP_POSITIVE_REGULATION_OF_REA-GOBP_POSITIVE_REGULATION_OF_REACTIVE_OXYGEN_SPECIES_BIOSYNTHETIC_PROCESS

Genes (903): PROCR, PPARG, RAC2, S100A5, GDF6, IRF1, PLXNA3, KCNH2, INSL5, DHX58, PIK3CG, LTA, SCTR, DEFB124, CCR7, NR2F2, TNFRSF11A, SEMA3A, SHC4, HLA-DOA, NOX3, GNRH2, TFRC, PSMC4, SFTPA2, PAK3, IL17RB, MX1, CD8B, FCGRT, CD3D, SEMA6B, RARB, SEMA3B, TGFBR1, PTN, CSF2, VAV3, BPIFA2, DEFB121, ITGAL, PSMD8, TOR2A, CLEC11A, CD3E, PLXNB3, CYLD, FABP7, CCL16, CMTM2, NR2E3, PDIA2, PPP4C, TK2, NRTN, HLA-DPA1, CHP1, HLA-DQA2, DMBT1, CX3CR1, FGF18, JUN, NFATC2, TNFRSF9, KL, LECT2, SEMA3E, DEFB116, CALCB, PLXND1, INHBE, DEFB126, S100A2, MPO, TPM2, SEMA5B, CRLF1, PTH2R, FCN2, HLA-DRA, PAK2, PDGFRL, CIITA, NUDT6, PGR, PGLYRP1, JAK1, AMBN, ZAP70, RHOA, SEMA6A, CCL19, PGC, IL16, VGF, S1PR1, IL2, LEPR, CD1B, UBXN1, APOD, BST2, GPHB5, MMP12, IFNL1, RFXAP, RSAD2, SHC2, CCR3, ESR1, BCL10, BPIFB3, TCHHL1, TNFRSF25, NFKBIZ, SPP1, LEFTY2, PENK, EDNRA, UTS2, TUBB3, FGF3, PGLYRP4, FGR, PI3, NPPC, TYMP, CTSB, CSF2RB, NPR3, IRF7, OPRM1, ADIPOR1, FGF22, BLNK, IL12RB1, AGER, IL1R1, PLSCR1, BMP1, IL5, TINAGL1, HTR3B, SYTL1, PTK2B, TNFRSF19, TMSB4X, TNC, OSGIN1, CD1C, INHBC, PIK3CA, S100Z, CCL26, MCHR2, GDNF, BTK, KIR3DL1, NR1H3, SEMA4C, GNAI1, FGF2, IFNGR2, NDRG1, MAPK3, PLXNA2, LCN8, LCN2, CNTFR, C3, DES, GNLY, CMKLR1, NR2C1, IL17F, EDN3, RASGRP3, NEDD4, GPI, VAV1, RETN, ADIPOQ, NR4A1, KITLG, TNFRSF13B, CCR8, CHGA, CR2, SEMA3D, NR3C2, ISG15, ACKR3, AVP, AKT2, IKBKG, LTBP2, PPARA, THBS1, NRG2, VIPR2, LTBP3, ADAR, PRKCA, TCF7L2, MAPK8, NODAL, TNFAIP3, TIE1, PPIA, SRC, TSLP, CX3CL1, IL36G, TACR1, B2M, VCAM1, IL19, PAK1, VIP, BPIFB6, LCP2, NFAT5, SLIT2, SP1, PSMC3, LRSAM1, PDGFA, CXCL2, IKBKE, PPP3CC, CCL7, PROK2, ACVR2A, IL25, SYK, ADCYAP1R1, S100P, BMPR1B, BMP10, S100B, CRH, GHR, ROBO3, DEFB113, PGRMC2, FGF14, IL18R1, THRB, R3HDML, CD22, LYN, S100A13, TNFRSF11B, PSME1, SDC2, TNFRSF8, PLXNC1, STC1, IL5RA, PAEP, ISG20L2, FGF10, HLA-DMB, ITGAV, PIK3CD, DEFB129, LTBP1, LGMN, NFYB, SEMA3F, SLC10A2, NR0B1, FGF16, TNFRSF1A, HLA-G, PLXNA4, NPPB, CCL8, HMOX1, HSPA1A, CCL11, MAP3K8, DEFB125, FGF19, BPIFB1, ANGPTL6, FGFRL1, GRN, TRAF3, TEK, STAT1, HMGB1, MET, CACYBP, ROBO1, BMPR1A, FLT4, CDNF, PPBP, LALBA, PTGDR, APLNR, DEFB135, LTBR, VEGFA, TRIM5, IL36B, APOBEC3G, SLC11A1, NOS2, OASL, CBLB, EGFR, AP3B1, PRF1, ESM1, CMTM6, CELA1, FURIN, ANGPT1, PLA2G2A, AEN, FLT1, DEFB118, BMP6, NR2E1, QRFP, INSL6, GDF7, HDAC1, AHNAK, FAM3B, ANGPT4, EPOR, NTF3, PLAUR, PDGFB, GHSR, FSHB, IL24, GALP, CAMP, PYY, IL4, DUOX2, IL22RA1, CLDN4, CCL22, NR1H4, CSPG5, C5AR1, BMP15, EIF2AK2, DEFB132, HSP90AB1, MTNR1B, IL36R, CXCL1, FAM3D, DCD, NR4A3, CXCR4, INSR, TGFB2, IL17RD, NRG1, HTR3E, CD1D, GIPR, PTGDS, HBEGF, CLEC4M, IREB2, CALCR, TNFSF10, S100A6, ARRB1, SFTPD, VAV2, RARG, FCER1G, IL3, TGFB1, APOBEC3H, CDH1, IL20, EGF, IL1B, CXCR2, UCN2, GMFG, AGTR1, MUC4, ALB, EED, PTPRC, CCL28, SDC1, SOS1, LCK, HNF4A, TNFSF14, RAF1, PDGFC, MC3R, ITGB2, C3AR1, PGLYRP2, COLEC10, CXCL13, TNF, FASLG, ROBO2, HSPA4, CTLA4, RXRA, TNFRSF13C, NFYC, FGF8, UMODL1, GAST, TNFSF15, FGFR4, PRTN3, CCK, PAK6, FLT3, KDR, ICOS, NR5A1, MUC5AC, S100A9, IFNLR1, PSMB8, RAC3, IL17C, PRLHR, CMTM5, IL32, CMTM7, POMC, BACH2, ADRM1, ICAM2, LGR4, CD40, AR, LGR6, LIFR, NOX4, INHA, AVPR1A, PPP3CA, HAMP, TYK2, IL18RAP, HCK, IL17RE, OAS1, SDC3, BPIFB2, CD70, PLXNB2, MC2R, GIP, TRIM27, CMA1, MAP2K2, AMH, WFIKKN1, DEFB123, ELN, SH3BP2, IL17A, PIK3R1, NMB, CAT, HNF4G, PCSK2, IGF1R, THRA, CASP3, CXCR5, IL17RA, INHBB, ARG2, FGFR1, RASGRP1, PTGER2, TRHR, LCN1, BMP8A, FYN, NEO1, FABP3, SCG2, TNFRSF21, SCT, MAPK1, BID, TAPBP, DLL4, CTSS, PML, NAMPT, PIK3R5, NFATC4, ITK, MPL, RAC1, CDC42, S100A8, MARCO, NRG4, ACO1, BPIFB4, FGF9, SLC22A17, NCR2, PRDX1, NOS1, GHRH, FGF12, FGFR3, GDF3, HTR3A, CGA, CXCR1, KLRD1, FOS, PTH1R, CBL, PLCG2, VEGFC, PPP3CB, SST, IL7, SEMA3G, EDN2, BIRC5, RXRB, IL38, AZGP1, PIK3R2, TLR1, HLA-DQB1, SLC40A1, BMPR2, RNASE3, GDF2, TMSB15A, LIF, F2R, RNASEL, TXK, FABP2, PSMD4, DDX17, CCR4, GALR3, PLXNA1, FGF13, GLP1R, CXCL3, ARTN, ESRRB, IGF1, STC2, IL1RAP, BMP7, SKIC2, TGFBR2, IFNAR2, FAM3C, RELA, CMTM3, VDR, SCGB3A1, IL6R, IL20RB, SERPINA3, PSMD6, PLXNB1, IFNGR1, GUCA2A, PTGER4, NOX5, MX2, EPO, ELAVL1, CYSLTR2, SEMG1, ADRB1, PTHLH, C5, PAK4, IFNA14, LCNL1, TRPC4AP, OPRD1, HSPA8, FGF21, ENG, UCN, PSME3, CRP, SDC4, CETP, IL12RB2, DEFB136, IL1RN, BMP8B, TGFA, TNFRSF10D, LCN9, CMTM4, IL7R, PROK1, HLA-DOB, ANXA6, FGF23, CRIM1, IL1R2, FGFR2, SEMA4A, PPARD, IL15, NOD1, GREM2, PRLR, TG, NRP2, NFATC1, MAP2K1, AKT1, CSF3R, S100A16, GRB2, LIMS1, MASP1, BMP2, TXLNA, FGF1, FGF4, IL15RA, ADIPOR2, TAC1, NR4A2, CRHR2, FSHR, LMBR1L, IRF5, RXFP2, PTK2, NFKBIE, PTGS2, PTGER3, TBK1, CTSG, MSR1, ADRB2, KRAS, LTBP4, SEMA4B, IL9, HLA-DRB1, IL17B, OPRL1, HTR3D, TYROBP, CD4, CSK, STAT3, FGA, DEFA5, DEFA4, NLRX1, PTH, IL17RC, PTGER1, HSPA2, MAP3K14, NFKB1, A2M, BMP3, NENF, GNRH1, RXRG, CER1, MAPK14, COLEC12, GDF9, APOBEC3A, TNFRSF18, IL2RG, ACVR1C, SLC29A3, PTAFR, RORA, MAVS, MR1, PDGFD, GRP, NR2F1, GPHA2, TNFRSF4, CSRP1, CMTM8, TNFRSF10C, PDGFRB, APOH, ACTA1, REG3G, BPIFC, FGF20, DEFA6, ZC3HAV1L, CHGB, INPP5D, APLN, PRKCG, IL2RB, LTB, STAB2, IGF2R, TGFBR3, INSL3, EPGN, NCK2, SH2D1B, SEMA3C, GREM1, SEMA7A, ACVRL1, DEFB134, PTGDR2, CCL21, OPRK1, CD8A, ERAP1, C5AR2, LTF, CD79B, TRH, HSP90AA1, CTSL, NCR1, IL21R, NPY, MANF, NRG3, BMP5, AKT3, RETNLB, NPR1, CCL13, CRIPTO3, OXT, NFKBIB, TNFSF4, PDCD1, PSMD13, EBI3, TNFSF8, SECTM1, PSMD3, NRP1, IL20RA, OSMR, BPHL, SOS2, NR3C1, XCR1, DAXX, CD74, SLIT1, XCL2, CRHR1, PSPN, SHC3, CRABP1, REG1A, SEMA5A, HSPA1L, CRABP2, MC4R, CCRL2, MAPT, IL2RA, MLN, GLP2R, CSF1, GAL, BPIFA1, TNFSF9, CRLF3, PRKCB, NFKBIA, F2RL1, TMPRSS6, NR5A2, ADM2, GHRHR, TFR2, UBR1, DEFB115, VIPR1, RXFP3, CD86, HLA-E, SEMA6D, OSTN, CD1E, FABP6, HTN3, FGF6, AZU1, NR1H2, CARD11, RABEP2, PIK3CB, LEP, RAET1L, EDNRB, SFTPA1, BCL3, NR1I2, CXCL6, GKN1, CD247, ESR2, RARA, OBP2B, MICB, TNFSF11, ISG20, TNFRSF1B, NDP, CDK4, PTPN6, SSTR1, CCL17, SEMA4D, MASP2, ULBP1, CXCL12, RLN3, MBL2, CD81, GFAP, SEMA6C, GRAP2, SORT1, LACRT, MMP9, RELB, AMHR2, RBP7, IL17D, BRAF, BMP4, SEMA4F, RIGI, IL22, CD28, TNFSF13B, HSPA1B, MCHR1, CD40LG, FGF5, ESRRG, DEFB128, RXFP1, PROC, OSM, PTGFR, ELANE, HLA-C, IL37, PPY, BTC, ESRRA, CHIT1, LRP1, CANX, LBP, SHC1, CCL2, RAET1G, DEFB127, RORB, NCR3, GDF10, NOD2, WNT5A, TEC, CD79A, IL23A, TANK, CSF1R, LEAP2, DEFB119, UNC93B1
Column: 41598_2025_97667_MOESM13_ESM.xlsx-960_immune-related_genes-Immunology-Related_Genes_Covered_by_Differential_Methylation_Sites

Genes (2290): GPRASP3, IBSP, ZEB2, NDN, RNF180, ANGPT1, RNF40, PLCXD3, LCA5, ZNF677, SAMD8, PRKCG, HEY1, SIRPB2, AR, CCDC8, ITGB5, ZNF423, OLFML3, SRCIN1, SEZ6L2, SPARC, NRN1, ST18, BASP1, MAN2A2, CLU, LAMA5, FRAS1, SAMD11, SGCE, HSPB6, COL12A1, C3, NEFL, ST3GAL6, MMP17, NFAT5, RTN1, WSCD2, MPO, FAM167B, PIEZO2, PRR12, PALM, CC2D2A, ABCC2, RAMP3, CNOT12, ADARB1, VEGFC, LRRFIP1, DOC2B, AHCTF1, HSPA1B, BSN, DNM1, FRMD6, DZIP1L, SLC6A1, AKAP8L, ANKRD11, BLTP1, FER, SLC4A11, PKN1, OLFM2, GLYR1, ILDR2, CIART, NOS1, GRP, STX1B, NRP2, UBTD1, FGF1, PRRX1, FOXN3, CEP295, LIMS2, AKAP12, STARD13, FBXO17, C7, BACH2, SBK1, NOS3, ZBTB46, RNF112, KLHL3, EMB, FGF19, MITF, NTN1, FYN, TMEM179, SPTBN2, ZNF518B, PENK, WDR81, KLK4, NFKB2, FAM110D, TCF23, AEBP1, PNMA2, ZNF85, SHC4, EGR2, SHC3, TBX15, KLK10, KCNIP3, TECPR1, EDNRA, SEMA3A, FLRT2, TNFRSF19, MAPKBP1, ST6GAL2, KMT2D, ANXA6, LIN7A, ALPK3, JAKMIP2, AHDC1, CCDC102B, PPEF1, USP11, UNC5A, SHANK2, TNXB, MSR1, PRICKLE1, DKK3, TACR1, OSCAR, KL, TNRC18, DYNC2H1, RASL11B, GGT5, CYP27C1, SCAMP5, RFX2, FEZ1, RYR2, NKAPL, HSPB1, WNK1, CARTPT, COL11A2, KMT2C, SLC4A3, NALCN, PPFIA2, CYTH3, ARL10, ITGA1, CYB5R3, SLIT1, GAA, SLC13A4, GJA1, KCNJ12, KCNAB2, NLGN1, PTCHD1, CHD5, MDN1, WNT6, NPR3, TENM2, FLNC, FHOD3, IRS1, F10, NAP1L2, ZNF135, CRIM1, NPTXR, GYPC, EFHD1, F2R, RARA, NOTUM, NMUR1, KIF3C, PGR, MAGI1, CPEB4, TNFAIP6, DIO2, CHRNA3, ARHGAP6, SHANK3, NATD1, CNTNAP2, CADM4, SRRM3, CCM2L, CASQ2, CDK14, AKT3, FHAD1, PRRT4, PTPRM, PTPN14, ABLIM3, CLGN, LAMB3, NUAK1, TECTA, MIPOL1, DTX3, PRDM6, PDGFRL, SLC2A10, MMP11, PGC, ARHGEF25, CTSF, FGF18, PTPRN2, SCUBE3, ZSCAN20, LDLRAD3, FGFR1, KIDINS220, NOG, RUNX2, NECAB2, PHYHD1, RPL22, NEFM, HAND1, SIX2, ADAM8, PHF1, RUNX1T1, TGFBR2, ROBO1, NPR1, PDE10A, FAM219A, TUB, SYT17, CHN1, OBSL1, RAB3C, BICC1, SLITRK3, ECM1, CDO1, NFATC1, ANTXR1, DAAM2, CRY2, EPN2, HECW1, GPSM1, COL5A3, RSPO3, RAB9B, GRID1, TEAD2, RPS6KA2, RGS16, MIA3, ZNF532, HMCN1, TMEM52B, NUDT10, PLOD1, FAM3C, APOD, PRR16, COL15A1, ADAMTSL2, SRSF12, CA4, EMCN, EPYC, GPRC5B, DTNA, CILP, ZNF281, TSPAN2, MN1, EVC2, ACAN, MASP1, PPFIA4, GLB1L, RASSF6, GRIK5, HSD17B14, ZNF385B, PTPRU, KDR, CNR1, CHST14, APCDD1L, ARHGEF17, CLSTN3, KCNG1, ARHGAP21, C1QTNF1, GSDMA, CSGALNACT1, EIF4H, GLDN, PRG4, PXDNL, AMZ1, ZBTB22, TET3, STEAP4, LRIG1, GPX3, SEC14L5, ANKRD6, RTEL1, GPR161, SPSB1, DUSP26, STRADA, PRPH2, OR51E2, LPL, ZNF550, RAPGEF1, ASPNAT, ZNF793, ZNF471, ASAP1, CFH, THRB, FBXO32, ACSS3, HRH2, DMD, VSTM2L, POU2F2, PIP5K1C, PLCH2, UST, ZNF638, DAAM1, SMARCA2, PPM1F, MAP10, APBA2, ISM1, TNN, PHLDA3, CRISPLD2, QKI, FAM168A, FGF14, DISP1, MOV10L1, SMO, ZDHHC11, CLEC2L, TENM4, COLEC11, CEP85L, ECEL1, SRPK3, RGS9, SHC2, FAM107A, MYCBP2, NAB2, F8, DSC3, MEOX2, FAM124B, RAET1L, ADAMTSL1, GPM6A, PPP1R1A, THSD7B, GALNT13, CRISPLD1, SH3BP5, NLGN3, BOC, SLC1A5, ZNF521, DBN1, PIANP, CRYBG3, CHIT1, FGF5, CLDN5, PBX3, SH3BP4, SLC46A2, RARRES2, PLP1, SV2B, GJB6, NID1, PPP2R2C, PCED1B, TJP1, PXDN, KCNJ5, ADAMTSL3, NXN, FKBP2, BDH2, MEIS1, RBM24, TLN1, ZSCAN18, TNRC6A, CEMIP, DLG4, SORBS1, HECTD4, KIAA1217, SNAI1, TAF15, PCGF2, ZNF853, LRRC2, KMT2B, TIAM2, ST3GAL3, RGN, NCKAP5, LRCH2, DACT1, CPE, NRCAM, TMEM88, KIF5A, NKAIN4, NTRK3, ZFPM2, CCDC9, CCL21, MAOB, PCDH9, IGF1, TUBG2, LHX6, PHLDB2, ATP1A2, NFKBIL1, IL20RB, ZNF256, STXBP1, BMPR1B, ZNF134, PCDH7, CAPN6, ARK2C, P4HA3, SCN11A, ZNF707, FAXDC2, KLF8, ZDHHC15, DIRAS1, SORBS2, TECPR2, PTPN5, SV2C, ARHGEF4, SLC43A3, SYN1, LDLRAD2, COLEC12, PDE1A, MACROD2, NEFH, MSRB3, PODN, APBB2, NRP1, MARK1, STARD8, NCKAP5L, GPIHBP1, GDF7, KIF17, FAM124A, CHRNB4, ZNF470, TPST1, GNG11, EPHX1, NYAP1, EPHB6, RCAN2, DCTN1, ZIK1, LRP1, FAM110B, LRAT, ADM2, FAM171A2, ZNF529, GLIS1, KCNMB3, WIPF3, CLIP2, ITGB2, RERG, HDAC5, DPYSL3, GABRB3, APBB1, ICAM2, SPOCD1, PHKG1, OPCML, GALNT16, LRRC15, MYH9, PRKD1, IFI27L2, PLEKHB1, ACTG2, CPQ, PTCH2, DYSF, ARHGAP24, RASSF9, ARL9, ABCA8, NMNAT2, KLF12, CCDC80, WDFY3, TRABD2B, CSF1, LOXL2, SSBP2, GULP1, AVPR1A, CTSK, MYO15A, NEK8, SOX8, CX3CL1, AMPH, COL1A1, EYA4, ADAMTS7, SLC24A1, VASH1, MYT1, DGKI, RAI2, HSPA2, PPIG, FBXO27, HTRA1, FZD1, RIMBP2, MYCT1, OR51E1, A4GALT, ABCA3, ZNF469, GRIN2C, NDRG4, GLIS2, CLCA1, TRO, MATN3, MYOC, CDYL2, CTHRC1, PDZD2, HEYL, MRO, SLC11A1, C1QTNF6, TCEAL2, SYNJ2BP-COX16, CAMSAP2, REEP2, ADAM23, JPH2, CELSR1, ANXA1, NUDT11, GNG4, NUMBL, SELP, KIF1A, C6, HSPA1A, UBE2H, SERPING1, SEMA3G, PDE7B, AQP6, AGTR1, KCNE4, WWTR1, KLHL5, CLSTN2, FRY, FES, CRABP2, TCEA2, ZNF569, NIN, KCNK2, MMP7, SEMA5B, HTRA4, SLC24A2, RNF144A, RAB6B, PDE2A, GNAI2, TTLL1, BCAT1, GGT7, GDI1, RNF212, TBCEL, AMOTL2, TBC1D8, RASGRF2, C8orf88, ARHGAP1, FBLN1, COX7A1, FZD7, PTGIS, MRAS, COLGALT2, LIMK1, MXRA8, PDZD4, C6orf47, KRI1, CCDC39, TRAM1L1, COL13A1, FGF2, KLF9, ST8SIA2, FRRS1L, ADAMTS2, SLIT2, EP300, MAML2, FRS3, SMOX, ARMCX4, ZKSCAN8, ELK3, COL24A1, GALNT15, GIMAP8, TREM1, EBF2, LSM12, IGF1R, KCNH2, THSD1, CNRIP1, TBC1D9, ZSWIM8, FBLN7, SLCO3A1, ACHE, ZNF629, KATNAL1, PRAM1, ZNF208, EZH1, BCL9, TBKBP1, BCL9L, RELN, HAMP, NTNG2, ZBTB4, BNIP3, HYCC1, DGKB, RECK, MYOCD, ESM1, SHISA4, BGN, CROCC, TNNT2, BEST1, TUBB2A, TAC1, C5AR1, KCND1, KERA, ERVMER34-1, IGF2R, PHLDB1, EBF4, TP53BP1, FHL1, PGBD5, ZNF835, NPR2, SCARF1, RBM20, POU6F1, PLXNB3, NACAD, GUCY1A2, STK32B, SYT4, COMP, KSR1, BEAN1, ADIPOQ, SGCA, SIGLEC5, TFE3, FAM184A, SLC23A2, MYO10, GRPR, TOP3B, SRF, KRT6A, ITIH3, HSPB8, MYEF2, SH3RF3, SERPINE1, NBEA, SLFN12, DST, CECR2, DNMT3A, CCDC81, MS4A12, FLNA, CRACR2A, CYP2W1, ENPEP, KCNC3, ARHGEF1, SLC30A3, PDGFC, APC2, ADCY4, GAS7, CACNA2D1, RFTN1, AHNAK2, VCL, MAP1B, PABPN1, CAD, ZNF549, SP110, XPC, NOX4, DRAXIN, PDLIM3, GLRB, LGI4, ATG9B, AMIGO2, PTH1R, SERPINE2, LEMD1, CHRDL1, ARL4C, ZNF264, SPP1, FILIP1, F5, ZNF292, PDPN, HSPB7, GPR156, HIGD1B, RPS24, CDC42BPA, FMO2, CNTN4, TMEM132B, SIRPA, CPXM2, SVIL, ARHGEF2, MMP16, PAPPA2, TTYH2, GNAL, MMP2, PTGIR, CLMP, DES, DPYD, NOVA1, PILRA, SALL4, PHF21A, WDFY2, SVEP1, CHD3, FBLN5, ZNF577, DLG5, COL14A1, TRIB2, IFITM10, DCLK1, SHOX2, TRERF1, FNDC5, GAMT, HIVEP2, HAP1, MSN, MTCL2, RTN4RL1, GREM1, KRT80, KANK4, CTNNA2, KLF17, EPHA4, ATP2B4, PDK4, PPP1R9A, FAM180A, SPSB4, APOLD1, ATP1B2, SETBP1, GIGYF2, COL9A3, DLG2, CYS1, FCN3, RIPPLY3, GPR162, NHSL2, CREG2, TNFSF4, TRIM9, XAF1, RGCC, CNIH3, ZNF790, ANXA9, TSHZ1, ZFP92, JPH3, RNF175, JAM3, COL8A2, SPEG, MEGF10, LRFN1, PRRC2A, CAV2, TEX29, ZNF454, HLX, THEM5, MNS1, PYGO1, CD99L2, STARD9, UBE2QL1, RPL30, KCNN3, CNN1, MFGE8, PDLIM7, RORB, SGCD, GIGYF1, CCDC69, ADAMTS14, EBF3, RCN1, CYP46A1, LARP6, PCBP3, ZNF880, LTBP1, TMEM130, PAEP, IGFBP4, SHE, HS6ST1, MEF2D, MEX3B, TENM3, EGR3, PKDCC, P3H3, ISLR2, GPR158, CNGA3, PARVB, LY6H, ZNF331, SEMA4C, PACSIN3, CREBBP, FAM78B, FREM1, RAI1, TMCC2, PFKFB3, LRRC55, LAMA4, NDST1, ZHX3, EPHA3, ZNF618, ANO1, BHLHE41, FAM20C, FGR, TSPAN9, COL21A1, EYA2, TMEM86A, PPP1R18, ADCY5, EDIL3, PLK2, LOXL1, GPC6, KDM6B, MTCL1, XIRP1, TPPP3, RSF1, CD109, SHC1, ITGB4, NEB, RBMS3, CDH2, TMOD1, ALMS1, TRPC1, SERPINA5, DACT3, OPN1SW, TBX18, FSTL4, NR2F2, SLC12A6, SCUBE2, TET1, SUSD2, ARL13B, PKNOX2, ZNF382, RBMS1, ZNF594, CLEC11A, BTBD8, HOXC4, NR2F1, SLC26A9, IL36R, PRNP, FNDC1, GLI1, ATF6B, TNS3, SH2D5, TMEM150C, PRSS35, LRRC3, CNTN1, LZTS1, MYH7B, CUEDC1, SCARA3, RIMKLB, LHX4, BICD2, AGMO, GSTM5, PMP22, FOXP4, LRFN5, DAPK1, STAB2, IL1R1, PLIN4, B4GALNT1, BMP1, GJA5, ARHGAP4, GFAP, PERM1, EML1, BAIAP3, LRRN2, N4BP3, PDZRN3, CAV1, MED13L, ZNF287, DENND2C, PTPRN, ADAM12, IFFO1, PRND, FNDC4, ELMOD1, CNTLN, SSH1, TSPAN4, OPRL1, SOX7, PAM, LDOC1, KCNQ5, LYNX1, AGRN, COL4A2, PLVAP, NLGN4X, ZKSCAN7, HTR2A, SLC2A4, DOCK9, SULT4A1, SLX4, FGD5, COL4A1, ZNF697, EMILIN1, PACSIN1, ANKRD35, ROR2, MAP1A, SNAP91, TEAD3, GNB5, SYPL2, SLC41A1, NOTCH4, EBF1, SSC5D, CCDC3, EGR1, ITGAV, MOXD1, INA, ITPR2, MYOM3, RGS4, PTHLH, COL6A1, PCSK5, DPYSL4, FKBP7, LAMC2, SLC45A1, MCHR1, SPTBN4, PPP1R15A, THSD7A, TRPS1, NBPF8, SYT7, TRAM2, ERG, SHISA3, CLEC14A, ZKSCAN1, ZNF606, BAHCC1, KIF26A, KRT16, DNAJB2, BBX, MAP2, TNRC6C, SPTBN5, FRMD4A, LIFR, TIAM1, LDB3, SLC16A2, EOGT, NCOA1, PTN, FAM13C, FMOD, PCYT1B, NTSR1, ABI3BP, BPTF, GHR, TERT, KCNJ15, DOK5, SMARCA1, CWC22, PLCD4, MYLK, ATP11A, PRKG1, DCLK2, MS4A14, SYNE1, LEP, BMPR2, VAX2, CACNG4, ZNF609, KCNMA1, CHST11, DSEL, GADD45B, GLIS3, EPHB1, CLEC1A, CASKIN2, PHF2, EXTL3, KLF13, SLC17A7, ACTN1, CEP112, SCN2A, NALF1, CDC42EP3, BTBD19, SDK1, PREX1, RGS2, NREP, DENND5A, DCN, TBX19, PLIN1, DZIP1, SNED1, COPZ2, SAMD14, KCNB1, SERPINH1, PTK7, PRRC2B, CFDP1, SUN2, CBX1, PANX2, MCAM, ITGAX, SLAMF9, ACTN4, CLIC4, CCAR1, KCNIP2, F13A1, MARCO, SORCS1, MRGPRF, SYNGR1, CNTN2, DCBLD2, PROS1, PCDH17, GNB4, FBN1, OSBPL5, ZNF528, UNC5B, PODXL, KDM2A, PBX2, SLC35G2, ESPNL, SEZ6L, PARD3B, TMEM119, FCN1, TIMP2, STAC, IQSEC1, CHRDL2, GDF10, TANC2, CHI3L1, ADORA1, GAP43, RUSC2, SV2A, DLC1, ZNF512B, SGIP1, VWF, ITPR1, DNAH2, TSPYL5, ZCCHC24, TPPP, TREM2, MCF2L, SULF1, ATXN1, FGF13, WNT9A, PHC1, MAP7D1, SIGLEC1, TNS1, SZT2, SLIT3, MAFK, WASF3, TTC7B, L1CAM, SHANK1, ANK2, CPAMD8, CYTL1, CDKN1C, LYPD3, DNAAF9, CEP164, LMO2, ITGA9, CCDC136, MATK, TRPM3, NFE2L1, THBS1, SFRP4, SERPINA10, PALLD, GPATCH4, PRR36, PJA1, CDR2L, TUBB2B, CHD6, USP34, SPHK1, SCN5A, STAC2, YEATS2, SCN2B, IGSF21, SCEL, IGSF9B, COL6A6, PRKG2, PRDM16, MACF1, RNF216, FBXL2, TRNP1, PDZRN4, TTC28, SYNPO, NRSN2, ARHGEF15, PIRT, ADAMTS1, GREM2, VAT1, MAF, SLC8A1, JPH4, BCORL1, RETN, TACSTD2, CDH4, POM121, PRRX2, HECTD2, EVA1A, SOBP, ODAD4, IRAK2, MICU3, ARHGEF40, PMEPA1, CYP7B1, TRPV4, EGFL7, SYDE1, ENTREP2, RBM41, ALDH1L2, SLC1A3, TRPC6, DNASE1L3, ADCY1, COL8A1, SUGCT, MOB1B, MAGEL2, MDFIC, THBD, HOMER2, CCDC40, RGR, HERC5, DRP2, ODAD1, LRRN4, SLC16A7, MDFI, TEAD1, ROR1, GJC1, PTGFR, ZNF418, ALPL, MEX3A, ADCY2, PER3, KCTD15, SLC7A2, NPTX1, PLAT, HECW2, CCDC106, DOCK4, TMEM217, DGCR6, SEMA3D, TIE1, IFFO2, GRIA3, SNRPN, BCL6, GEM, HSPA12A, PACS1, KCNMB4, NAV1, CAMSAP1, DOK7, SYT1, KCNH8, CHD9, PRRC2C, PRPF40B, TMEM108, GUCA1A, HPD, FGF10, CHSY1, DSTYK, ADAMTS12, BNC2, LMX1B, HERC2, SERPINF1, ARHGAP35, TNC, MFAP4, AMOTL1, GDAP1, ARHGAP31, ELAVL4, PRIMA1, NUCLEOLIN, SIRT4, POPDC2, MAGI2, ZSCAN23, ATRNL1, CACNA1C, ANTXR2, CD300E, SIGLEC7, GRB14, CMTM3, EGFLAM, TMEM200B, ARHGAP29, NLRP1, ZNF425, MAP3K14, ENG, RHOJ, FMN2, ALOX15B, PAPLN, CMYA5, TNS2, SDC2, CPXM1, CXCL12, SPOCK1, HABP4, NFAM1, VIPR2, PLAG1, S100A2, KAT6A, S100A4, STMN3, MAST4, BAIAP2, CD34, NTRK2, SCG3, DSE, KIAA1549L, EPB41L3, TLL1, EXTL1, MBD5, FARP1, WDR17, ENAH, LTBP3, SCN4A, PALMD, TUBB3, TSPAN18, HOXD11, CDON, BDP1, CPEB1, NAV3, KCNJ8, SIX1, ARR3, TLR5, VSTM4, IGSF10, NFATC4, SH3BGR, LONRF2, TTLL7, CAP2, TAGLN, MEIS2, RASL12, TUSC3, SYNDIG1, SUPT6H, MCEMP1, MAP4K4, ELF5, PAK3, KCNH4, CSRNP3, SYNC, AKAP6, LOX, PHLDB3, RUNX3, IGFN1, MARK4, SEMA6B, CYP2F1, SPNS2, STK33, NOVA2, PLEC, STAB1, ZBTB16, TRPC4, NOTCH2, SLC38A3, FZD8, SCN9A, SLC6A17, ALG10B, FCRLB, DDIT4, LATS2, SLC4A1AP, STAT5B, BST2, USP47, HUWE1, ADAMTS16, PPL, SNAI2, TMEM132E, NRIP3, TWIST2, DOK6, PKP1, DYNC1I1, GRIK2, RBFOX3, ITGB1, ZNF347, TCF7L1, GDPD5, TNNT1, DLX5, KIFC3, HSPG2, SPEN, ARHGAP23, ENOX1, GNAO1, SMOC2, DYNC1H1, RBM43, PPP2R2B, EFNB3, NRXN1, GPC1, CEP68, NPTX2, PRTG, CSRP1, SLC12A4, CTIF, ZEB1, RDX, GBGT1, PLEKHH2, ZNF365, ARAP3, NCAM2, CTNNA3, NFIC, SCRN1, HTRA3, RNF217, RAMP1, LPP, SYT11, DPP6, HSPA1L, PREX2, NRXN2, FN1, LAMC1, RARB, RILPL2, GOLGA4, TMEM240, PCLO, NECAB1, NUMA1, ADAMTS18, LGI2, ADAM19, PLXNA1, MYH3, ITPKB, ZNF385C, RASGRP3, MAPK4, ACIN1, FGFR2, RAB31, ADAM33, HEG1, ADCYAP1R1, ORAI2, TPP1, GIPC3, NR3C1, CHST10, GJA3, SLC6A6, SERTAD2, KCNK3, PLEKHG4B, FLT4, MFAP5, CATSPER1, SLFN5, PLXND1, BCL6B, PLXDC1, SUPT5H, COL11A1, UNC13A, RAB3B, CAMK2A, PDZK1, SIX4, ZNF568, MDGA1, SMYD1, SFRP1, SLITRK4, COLQ, ALPK2, FBLN2, MORC2, JMJD1C, UTRN, TBXA2R, AGPAT4, PRX, RAI14, TPM2, CADM1, RGL1, ASGR1, DDAH2, CDH6, SRRM2, PCDHB3, MYOM1, TFPI, ADRA1D, TAF3, RAB34, GPR37, CLDN10, GCSH, SLC38A10, PI16, C14orf132, TPO, TNNI3, ABHD2, TM6SF1, FERMT2, JAKMIP3, CHRNB2, INPP5D, FSCN1, GLI3, TSC22D3, SLC22A17, TMEM198, FCHSD1, NFASC, VCAN, PPP1R12B, GLT8D2, SSB, ARHGEF10, ATP8B2, MAPK11, WWC2, OLFML2A, RAB3IL1, JAZF1, OLFML2B, PBX1, EVL, GDF6, DCHS1, SYN2, TMTC1, PSD, FAXC, COX20, ITGA7, EEPD1, CLCN4, NID2, TBC1D16, IKBKG, FIGN, CCDC148, EIF5B, ECE1, ZHX2, CDH13, USP32, FAT4, TM4SF1, ARMCX1, SLC27A1, PALD1, IL17RD, CACNA1H, SGSM1, PXDC1, CAND2, FHL3, RAB13, RRAGD, STC1, CHST3, NES, PSORS1C1, PBXIP1, ABCB4, PLEKHM3, PLA2G4C, ARHGAP22, SEC14L4, ARL4D, CLIP1, NEURL4, KLHL29, CDH11, ENO2, CABYR, ADCY7, CCBE1, CRABP1, CACNB4, SUSD4, NINL, HDAC7, SALL2, PYGM, A2M, PPP1R9B, COL22A1, MSI1, AXL, PTPRT, NCDN, WDR35, NEXN, KLHL30, MPP2, ITLN1, PTGER3, KCNQ3, ZMAT1, MAFB, CCDC89, SNRNP27, CACNA1E, MXRA7, SCN3B, DMRT3, MMRN2, SYT3, NOTCH3, CGN, OSBPL1A, MCC, GRAMD1B, PABPC4L, GUCY2D, ZNF345, RGS7BP, RNF150, EIF3A, CHST15, HAND2, CCL7, SAMD4A, MAGEE1, FIBIN, MYH16, VENTX, C1orf162, ZNF354C, ELOVL4, PCP4L1, SEMA6C, ARHGAP20, CCDC88A, TMEM100, MEIS3, NUDT17, PHACTR3, LIMCH1, FGD1, IQSEC3, HS3ST2, GREB1L, C6orf15, ATP10A, LDB1, SOX17, LAMA2, ULBP1, SUSD5, WFS1, BRD2, ZFP36L1, MYOF, RASSF8, PAPPA, LRRK2, DMGDH, SHISA6, DIP2C, UACA, BMP4, NTM, CCDC181, CCL2, C1R, COL6A3, LAYN, POSTN, SDC3, EPB41L1, ARID5A, PDGFB, NCS1, BEND6, CRTAC1, ZNF385D, HDAC9, SH2D3C, DACT2, FLT1, FAM171B, SLC8A2, EEF1A2, HOXD10, SOX5, ROCK1, COL7A1, DCHS2, SOX13, CARD11, RBPMS2, APLNR, NOTCH1, APC, ST3GAL1, ITGBL1, ECSCR, FOXS1, AP3B2, KCNN4, TM4SF5, ZNF540, ABCC9, KCND2, EDAR, ODAM, RBBP6, VIP, CSMD2, KIF26B, AFAP1L1, SPIN3, MOCS1, SRGAP2, SCN7A, AASS, ELOVL2, TMOD2, ITPRIP, ZNF337, MPP3, PLXNA4, CILP2, SPARCL1, PTPRZ1, CREBRF, XYLT1, MMP9, KLHDC8A, RBP7, UPF2, SHISA2, HK3, TUBB6, PPP1R3C, BCAM, TDRD9, ZFHX3, ADPRH, SPRED3, MAP6, OSMR, ZNF43, MICAL3, ELN, STMN2, ATN1, LSP1, GPR176, FAP, WASF1, CALD1, ZNF667, SSPN, IWS1, NCOR2, MAP3K12, ZNF595, ETV1, SYNE3, C1QTNF7, CIC, RILPL1, SARDH, CMKLR2, PLEKHM2, RADIL, IGFBP5, SEMA3E, SECISBP2L, CYBRD1, ADD2, HOXD9, C3orf18, GALNT14, REV3L, CDKL5, ZNF883, RUNX1, MEGF8, DLX3, PCOLCE2, HS3ST3A1, CLDN11, VANGL2, RYR3, ARMCX2, S100A8, TAGLN3, AHNAK, ANKRD24, INHBB, AK5, PTCH1, COL16A1, MLLT6, SIGLEC9, GFPT2, SH3PXD2A, ST6GALNAC5, RASA3, MORN3, CBX7, MYOZ3, PLCB1, NRXN3, ZNF221, WTIP, CABP4, KIAA1755, TSHZ2, HHIPL1, HEY2, SCNN1D, CRIP2, CD82, TSHZ3, OLFM1, ZNF610, FRA10AC1, CUBN, PDE3A, EVC, TBL1X, RHOQ, RAPGEF4, TRIM56, CDH5, SYNPO2, PCDHGA1, TACC1, PLXNA2, FST, C1S, SCRG1, PCP4, MED1, HERC1, KLHDC8B, SMTN, POGZ, COL5A2, FREM2, HSPA12B, DIXDC1, MYO18A, CSPG4, LTBP2, LAMP5, PCDH10, DPT, CDH23, ADCY9, GABRD, GRIP2, ARSI, LAMB1, KAT6B, MAPT, GAS1, MAP1LC3B2, BMP8A, ZNF415, SPON2, TGFB2, C5orf46, SNTB1, GXYLT2, RGMA, PHYHIP, TAL1, THOC2, PLEKHO1, CPT1C, FLI1, LSAMP, TEK, SNX29, SULF2, SASH1, LRRC32, MECP2, P3H1, CFL2, ELMO1, FOLH1, LYST, BAZ2A, KCNT2, KRT15, CDIP1, NKX3-2, IMPG2, SLFN11, MMP14, PER1, KCNA1, MYO5A, SLC2A3, VAV2, MYH10, MAP4, SCN1B, MAMLD1, HTR3A, PRELP, CIMAP1C, ETNK2, CPLX2, EFEMP1, BRSK1, TRRAP, KCTD11, BRD10, GPR78, KIF7, RASIP1, RPL6, KCNAB1, JAM2, DNM3, ACACB, AKAP13, SEC14L1, MYO9B, KCTD1, NKD1, SH3TC1, HIP1, LMOD1, CYP26B1, EPHX3, THBS4, DKK2, AFF3, KIAA1614, DLGAP4, ARAP1, FOXO3, S1PR1, PDGFRB, ZNF280B, FBXL7, HAS1, TMEM178B, TGFBR3, CBX6, MRC2, OPRD1, ABL2, ZSWIM4, FOXQ1, PLEKHG2, ADAMTS5, MMP13, MPRIP, SORCS2, L3MBTL3, FBLIM1, RRBP1, MMP8, HSPH1, MTR, TSPEAR, ZNF366, THBS2, DNAH1, CD36, DRD2, ATP8A2, COL27A1, VLDLR, DTX1, POPDC3, SH3PXD2B, CREB5, FSTL1, DDR2, NRK, CLEC2B, UCHL1, EHD3, PLXDC2, PNCK, P2RX7, COBL, ZNF362, IGFL4, KRABD3, PROX1, CADM3, LBH, ERMN, CCDC184, ITGA11, PKD2, TCAP, EFS, FHL5, TRIP6, CLIP4, TCOF1, SLAMF8, CELSR3, MAGEH1, RENBP, HIF3A, DOCK1, GPBAR1, GPNMB, STC2, EDA2R, ROBO3, CELF4, COL5A1, MAPK8IP1, LOXHD1, RANBP2, PEAR1, SCG2, CCDC102A, CRMP1, CACHD1, CHST6, ATCAY, FOXC1, ULK1, ETS1, SYNPO2L, RPS23, CYP19A1, SCN4B, DRC11, TCAF1, GJC2, ARNT2, TMEM45A, LZTS2, ZCWPW1, MEGF6, TTBK2, REM1, CHST1, WDR91, TGFB1I1, DHH, INTS3, ELFN1, GREB1, CRLF1, ARMCX6, CGNL1, ARHGAP10, WNT7B, SLC24A3, SYT12, GON4L, PEG10, RSPO1, RFX8, MYH11, LEPR, SCARF2, CORO2B, SNX33, MID2, MGAT5, TCHH, TCF15, SDK2, EHBP1, SEMA7A, COL6A2, SLC9B2, RP1L1, MPDZ, ZMIZ1, RFTN2, SLITRK2, GTF3C1, MATN2, SYNM, ZNF334, CTSL, EFEMP2, EMP3, TACR2, DLL4, TMEM59L, OSR1, SYNGAP1, MCTP1, MLC1, PDE1B, VGLL3, TRIO, GABBR1, DRD1, GLI2, MEF2C, COL18A1, AOX1, TMPRSS5, DMPK, ZNF773, ADAMTS3, CAMK2B, SPON1, WWC3, ASH1L, PECAM1, ARMC9, RCN3, PRICKLE2, TWIST1, LRRC4C, TMEM169, FNBP1, NLGN2, TCF4, MAP3K3, CEND1, TSPYL2, H6PD, ITGAM, TEX22, IGFBP3, ZNF608, HOPX, CORIN, FAT3, TCEAL3, MPPED2, METTL24, ZFHX4, EIF4G3, SACS, VOPP1, NCOA6, SLC16A10, LDB2, F7, SFRP2, KLF7, APLP1, ZNF843, FAM43B, COL1A2, DNALI1, ADAMTS6, GALNT18, SPTB, ADAMTS10, TTLL2, KANK2
Column: 41598_2025_97667_MOESM14_ESM.xlsx-degs_and_dms-the_intersection_of_differentially_methylated_and_differentially_expressed_genes

Genes (196): NPR1, LTBP2, SEMA3A, NR3C1, BMP4, ITGB2, KCNH2, PGC, TGFBR2, ICAM2, THBS1, VIPR2, NRP2, S100A2, MARCO, IL17RD, OPRD1, GDF6, FGF18, VAV2, SEMA7A, AGTR1, GHR, OPRL1, PLXNA2, NR2F1, CRABP2, PGR, GREM1, THRB, F2R, SHC2, AKT3, MMP9, FGF10, RARA, DLL4, LTBP3, FGR, CCL2, CRABP1, ROBO1, SEMA3G, APOD, ESM1, BMP1, PLXNA1, PDGFB, BMPR2, GDF7, SLC22A17, FAM3C, IKBKG, PENK, TGFB2, SEMA3E, BMPR1B, VIP, ANGPT1, FGF1, TPM2, C5AR1, FGF13, HSPA1L, MAP3K14, NFAT5, LRP1, PTN, FGFR2, INHBB, LEP, TNC, FGF14, GDF10, GRP, IGF2R, LEPR, RARB, MASP1, SEMA4C, SLIT2, NFATC1, SHC1, BACH2, STC2, PDGFRB, RAET1L, TUBB3, LTBP1, GFAP, CSRP1, IGF1R, CSF1, ANXA6, SEMA6C, BST2, FGFR1, HSPA1A, PLXNB3, AVPR1A, TNFSF4, PTGER3, PLXNA4, NR2F2, APLNR, S100A8, SHC3, FLT4, NRP1, ITGAV, ADIPOQ, IL1R1, SLIT1, INPP5D, ADCYAP1R1, FGF5, NPR3, FLT1, A2M, CCL7, SHC4, DES, EDNRA, ROBO3, CX3CL1, PDGFRL, CHIT1, TGFBR3, TNFRSF19, SPP1, SDC3, PDGFC, C3, BMP8A, NOX4, PAK3, CXCL12, CARD11, PTH1R, VEGFC, RETN, CRLF1, ADM2, ELN, FYN, MAPT, FGF2, HAMP, TIE1, CLEC11A, PLXND1, SEMA6B, MPO, ENG, HTR3A, RORB, STAB2, COLEC12, FGF19, HSPA2, SDC2, HSPA1B, SLC11A1, CRIM1, MSR1, SEMA3D, PTGFR, IL20RB, IGF1, STC1, CCL21, SCG2, LIFR, KL, OSMR, CMTM3, TAC1, NOS1, RASGRP3, NFATC4, PRKCG, TACR1, CTSL, KDR, AR, S1PR1, ULBP1, IL36R, PAEP, TEK, SEMA5B, RBP7, GREM2, MCHR1, PTHLH, AHNAK
Column: 41598_2025_97667_MOESM14_ESM.xlsx-197_immune-related_genes-197_immune-related_genes_in_the_intersection_of_differentially_methylated_and_differentially_expressed_genes

Genes (7): ICOS, HSPA1A, INHBB, ULBP2, OXT, SLC11A1, RBP7
Column: 41598_2025_97667_MOESM15_ESM.xlsx-SheetName-symbol

Paper: PMC12003684
